Paper: PMC12496221
Source: Rummagene, which extracts columns of genes from supplementary tables. Genes are given as human symbols even where the study used another organism, and not in the table's order.

Column: mmc1.pdf-0-Name
Genes (5): FHIT, TFPT, WWOX, RPL13A, ING3

Column: mmc1.pdf-1-Name
Genes (13): KRT6A, CLDN1, GAPDH, IGFBP3, CIITA, CNGB1, KRT16, CLDN8, TGFB1, LY6D, KRT13, USP11, LYPD1
